Paper: PMC11950902
Source: Rummagene, which extracts columns of genes from supplementary tables. Genes are given as human symbols even where the study used another organism, and not in the table's order.

Column: jogh-15-04036-s001.pdf-1-No
Genes (8): C12orf57 C2 C3 C4A C5 C6 C7 C9
